Paper: PMC7131892 (part 216 of 222)
Gene lists read by software from the paper's tables and supplementary files (Rummagene). Names were converted to human gene symbols, whatever the organism studied; row order is not kept.

Column: NIHMS1554664-supplement-Sup_DataSet_6.xlsx-GO_Astro_MS-Unnamed_244
Genes (19): ABL2, ACTC1, BIN3, CACNA1D, CD19, DAB2, DHX38, HASPIN, IFT54, NDEL1, NR1D2, PCSK9, PODNL1, PPOX, PTGES, PTTG1, RNF166, SNCA, STX3

Column: NIHMS1554664-supplement-Sup_DataSet_6.xlsx-GO_Astro_MS-Unnamed_245
Genes (19): ANTXR1, B2M, CARMIL2, CBR4, CD163, DCTN1, DGKI, FOSL1, GLUD1, HAUS6, INPP5K, KATNB1, MCL1, MYO5B, PINK1, RCC2, SDHC, SHH, THY1

Column: NIHMS1554664-supplement-Sup_DataSet_6.xlsx-GO_Astro_MS-Unnamed_246
Genes (19): AIRE, AP1G1, APOA2, CA4, CDKN2A, CTSK, ETV4, FARS2, GPS2, GRB2, HSD17B12, KIFC3, MAP10, NSG2, OR2A4, PARP1, PGM5, RNF207, TMUB1

Column: NIHMS1554664-supplement-Sup_DataSet_6.xlsx-GO_Astro_MS-Unnamed_247
Genes (19): APIP, CACNB3, CD28, EML6, ENAH, KCNB1, KCNE2, KIF2B, MAPK15, MMUT, MYL3, MYPOP, NOTCH1, S100A8, STX3, THNSL2, TMEM67, UBB, ZBED3

Column: NIHMS1554664-supplement-Sup_DataSet_6.xlsx-GO_Astro_MS-Unnamed_248
Genes (19): AASDHPPT, ABCA8, AQP2, ATP6V0E2, EPHB2, FOXH1, GADL1, KIF4B, NPM1, PPP1R9A, PRRT2, RARS2, RPS3, SIX5, SNAPIN, SNF8, SNX18, SORBS2, VCP

Column: NIHMS1554664-supplement-Sup_DataSet_6.xlsx-GO_Astro_MS-Unnamed_249
Genes (19): BTG2, CA4, CALR, CD8B, CISD2, DRD2, EIF4A3, FMN1, GGTLC1, HAX1, LRP5, MDH2, PINK1, PSMC3, RPL30, SKA2, SRR, SWAP70, TGIF1

Column: NIHMS1554664-supplement-Sup_DataSet_6.xlsx-GO_Astro_MS-Unnamed_250
Genes (19): ABTB2, ADHFE1, ATP6V1C2, CBR4, CDH5, CEP63, DUSP26, FADS1, HK2, INCENP, KCNE2, KIF2C, MMP14, MYH4, NHLH2, PRL, RAB8A, SLC3A2, TAL1

Column: NIHMS1554664-supplement-Sup_DataSet_6.xlsx-GO_Astro_MS-Unnamed_251
Genes (19): AKAP5, ALDOA, AQP2, ATP1B1, BTRC, CTNNB1, CYP4V2, FZD1, GJD2, GPSM1, HMGA2, JUN, KNTC1, MEN1, MRPS28, MYO15B, PDPN, RALB, WASHC2C

Column: NIHMS1554664-supplement-Sup_DataSet_6.xlsx-GO_Astro_MS-Unnamed_252
Genes (18): ATP8B2, BAG5, CCNB1, CHRNB2, CSRP1, FAM110C, GATA2, LACTB2, LATS2, MATN1, NAALADL1, OXSM, RAB26, RAB5A, RHOD, SRD5A1, TH, VPS11

Column: NIHMS1554664-supplement-Sup_DataSet_6.xlsx-GO_Astro_MS-Unnamed_253
Genes (18): ACTC1, AK3, ARID3B, ARIH1, ATG3, ATP6V1C2, F2, GOLIM4, GRIN2C, KIF18B, LGI3, OLAH, PAM, PPP1R1C, PTPN22, SLC22A11, VANGL2, VPS28

Column: NIHMS1554664-supplement-Sup_DataSet_6.xlsx-GO_Astro_MS-Unnamed_254
Genes (18): ABCG8, ANAPC16, AUH, CDKAL1, DIXDC1, HCRT, HEPACAM2, KIF26B, MARCHF3, MTCL1, PFKM, PSMC2, ROCK2, RUBCN, SEMA4C, SLC2A4, ZFPM1, ZYX

Column: NIHMS1554664-supplement-Sup_DataSet_6.xlsx-GO_Astro_MS-Unnamed_255
Genes (18): AHCYL1, ANK3, FOXS1, FRZB, HSP90B1, KCNIP1, MMUT, MRRF, PLOD2, RPL8, SHANK1, SNCA, SNRNP200, SNTB2, SPOCD1, STX5, TMEM201, TRAF6

Column: NIHMS1554664-supplement-Sup_DataSet_6.xlsx-GO_Astro_MS-Unnamed_256
Genes (18): ACMSD, ACTG2, ADRB2, APC, ARHGAP1, CDC123, CISD2, DQX1, FBF1, FES, ITGA5, MFF, NRIP1, PDSS1, PLK1, PRIM2, PRKAA2, TPCN2

Column: NIHMS1554664-supplement-Sup_DataSet_6.xlsx-GO_Astro_MS-Unnamed_257
Genes (18): ACSS1, ADORA1, CHMP6, CYP39A1, DRD3, GLUD1, HSPD1, JAK1, KCNJ3, LCK, MAP1A, PLK2, RAB3B, TAOK3, TOPORS, UMOD, XIRP2, ZNF746

Column: NIHMS1554664-supplement-Sup_DataSet_6.xlsx-GO_Astro_MS-Unnamed_258
Genes (18): ABCA12, BBS5, CCDC69, CCR4, CPAP, DDN, FBLIM1, FBXO22, HKDC1, KCNK9, LIX1, MTG1, PLPBP, PRR5L, PTK2, PYHIN1, TAFA4, VPS37D

Column: NIHMS1554664-supplement-Sup_DataSet_6.xlsx-GO_Astro_MS-Unnamed_259
Genes (18): ATG12, ATP10D, ATP1A1, BOK, CDK4, DDB1, FABP1, GLYAT, GP1BA, HK1, MSX1, MYRIP, NEXN, P2RY1, PXDNL, RFX7, SPOUT1, TIAL1

Column: NIHMS1554664-supplement-Sup_DataSet_6.xlsx-GO_Astro_MS-Unnamed_260
Genes (18): ADORA1, ARPC5, BMP10, CREB3L2, DCTN1, HAUS1, MUC17, MYO10, PBK, PPP1R1A, PRG3, PTGES2, RPS3, RUFY1, SPPL2C, TIPARP, TLK2, TMED10

Column: NIHMS1554664-supplement-Sup_DataSet_6.xlsx-GO_Astro_MS-Unnamed_261
Genes (18): ATP6V1B2, DDR2, FZD5, GTF2H2, MRPL49, MYO7B, PKIB, PRXL2B, PTGES, RCHY1, RNF187, SLC38A9, SLMAP, SOX1, STAC3, SYT9, TTC23L, ZFP36L2

Column: NIHMS1554664-supplement-Sup_DataSet_6.xlsx-GO_Astro_MS-Unnamed_262
Genes (18): ATP6V0D2, CCNO, CLVS1, DLAT, FYCO1, G3BP1, GLUD1, GRIK3, MAP10, MICAL1, NCSTN, NKX2-5, NPTX1, P4HB, RNF181, SLC23A1, SLC45A3, TMEM79

Column: NIHMS1554664-supplement-Sup_DataSet_6.xlsx-GO_Astro_MS-Unnamed_263
Genes (18): ATP6V1B2, CAPN2, CLDN19, DTX3L, EOMES, FIGLA, GART, GNB1L, KISS1, MAP6, ME3, MTDH, NIBAN1, NUP62, PELO, RPS3, SNX18, TMEM129

Column: NIHMS1554664-supplement-Sup_DataSet_6.xlsx-GO_Astro_MS-Unnamed_264
Genes (18): ANAPC1, ATP6V0D2, BCL2L1, C9orf72, CBR1, CDH2, DYNLT2B, FOXL2, GRIK2, LAMP1, NUBPL, P4HA3, PWP1, RCC2, TGFBR2, UBE2V2, XIRP2, ZC3H12A

Column: NIHMS1554664-supplement-Sup_DataSet_6.xlsx-GO_Astro_MS-Unnamed_265
Genes (18): ABCB9, ACAD8, ADPGK, ARPC2, CETN3, HAUS3, HCN1, HEYL, LRSAM1, P2RY6, PRKCD, RAB37, RFX6, RTN4RL1, SPRY2, TM7SF2, TMEM150B, WNT10B

Column: NIHMS1554664-supplement-Sup_DataSet_6.xlsx-GO_Astro_MS-Unnamed_266
Genes (18): ADIPOR1, CHAD, DHX37, HNRNPU, KCNK5, ME3, MMAA, NFASC, NRBF2, PTEN, RASA3, RNF180, SMYD3, SPRY1, SYT12, UBE2E1, UBXN2B, ZNRF2

Column: NIHMS1554664-supplement-Sup_DataSet_6.xlsx-GO_Astro_MS-Unnamed_267
Genes (18): ATP6V1G3, CCSAP, CDK1, CLASP2, DRD2, GNG2, GPER1, GUF1, HAP1, HK2, INTU, KLF4, MAL, MICAL3, MUC1, NUBPL, PRF1, SOX17

Column: NIHMS1554664-supplement-Sup_DataSet_6.xlsx-GO_Astro_MS-Unnamed_268
Genes (17): ACAD8, ATM, ATP5F1A, BUB3, CBS, CDK5, DAB2IP, GOLIM4, GPR62, HAUS5, NHERF4, PITX2, RPL9, RTN4RL2, SP1, TP53INP1, UBB

Column: NIHMS1554664-supplement-Sup_DataSet_6.xlsx-GO_Astro_MS-Unnamed_269
Genes (17): ANXA5, C2CD2L, CNIH2, CNR2, DDX4, FGFR4, FOXQ1, LAMTOR1, LONRF2, MYBL1, PDK1, PINX1, SLC9A9, TDO2, TLR4, VCP, WNT7A

Column: NIHMS1554664-supplement-Sup_DataSet_6.xlsx-GO_Astro_MS-Unnamed_270
Genes (17): AP2A2, CYP3A4, DACT1, DNAI4, EI24, FLCN, LITAF, MYC, NADK2, PPARA, RAB1B, RNF34, RPS14, SLC22A13, STOML2, SUV39H2, TBX20

Column: NIHMS1554664-supplement-Sup_DataSet_6.xlsx-GO_Astro_MS-Unnamed_271
Genes (18): ARRB1, CEP95, CLTB, DLC1, FEZ1, GPD1L, HEY1, HK3, MITF, PRDX3, PTPN1, RHOC, RNF139, SDHAF4, SLC60A2, SMARCA5, TBK1, TSC1

Column: NIHMS1554664-supplement-Sup_DataSet_6.xlsx-GO_Astro_MS-Unnamed_272
Genes (17): ATP6V0A2, CHD1, DAB1, FZD7, MESP2, METTL3, MRPL39, MTCL2, NAGS, PCSK1, PLOD2, SHH, SLC4A2, SOCS5, STOX1, SYTL2, TRPV1

Column: NIHMS1554664-supplement-Sup_DataSet_6.xlsx-GO_Astro_MS-Unnamed_273
Genes (17): ABCA9, ACOXL, ACSS1, ALOX15, ANKFY1, CACNB2, CSPG4, FMN2, GM2A, MCTP1, MTF1, NOS3, PACSIN3, SORL1, USP19, VPS51, YWHAZ

Column: NIHMS1554664-supplement-Sup_DataSet_6.xlsx-GO_Astro_MS-Unnamed_274
Genes (17): ABCA6, ATP6V0C, CTHRC1, CYP2U1, FGF19, GABRB3, HNRNPK, KAT5, KNL1, LITAF, OXA1L, PIP4K2A, PSMC3, RAB6A, SLC19A1, SRC, USP16

Column: NIHMS1554664-supplement-Sup_DataSet_6.xlsx-GO_Astro_MS-Unnamed_275
Genes (17): ABCA10, ARF6, ARHGAP12, ARIH1, CDK20, COMMD1, DBI, FOXO1, LAMP1, MAP3K5, MUC13, PAX5, PLEKHF2, PRKAA2, SCN3B, SMAD6, SUPV3L1

Column: NIHMS1554664-supplement-Sup_DataSet_6.xlsx-GO_Astro_MS-Unnamed_276
Genes (17): ABCA5, BABAM2, BACH1, EMILIN1, GRIN1, HAAO, ILK, ITPR1, MALSU1, NETO1, PIP5K1C, PLEKHF1, RFX8, RPS26, SPINT1, SPTBN2, TRIB1

Column: NIHMS1554664-supplement-Sup_DataSet_6.xlsx-GO_Astro_MS-Unnamed_277
Genes (17): ATP5MC3, BTRC, CD34, CHRFAM7A, DUSP5, HPGDS, HSP90B1, MITD1, PLK1, RPUSD3, S100A6, SEC24C, SMARCC1, TCF4, TPCN1, VPS26B, XDH

Column: NIHMS1554664-supplement-Sup_DataSet_6.xlsx-GO_Astro_MS-Unnamed_278
Genes (17): AP3S1, ATP5PF, B2M, FRS2, HTR3A, LITAF, MRPL17, MSTN, MTHFD2L, NDUFS2, PDZK1, PIP4K2C, PSMD1, RPS29, VTI1A, WNT9B, ZNF431

Column: NIHMS1554664-supplement-Sup_DataSet_6.xlsx-GO_Astro_MS-Unnamed_279
Genes (17): ATP6V1C1, CATSPER2, CBR3, DRD3, ENDOG, EXOC3L1, HPGD, KLRK1, MUC20, MVB12B, NDUFS2, PLK3, PPIB, RGS3, SON, TMEM100, ZNF239

Column: NIHMS1554664-supplement-Sup_DataSet_6.xlsx-GO_Astro_MS-Unnamed_280
Genes (17): ANXA6, CACNG2, CCAR2, CXCR5, DUSP6, ELOVL7, EPG5, FBXO22, GNAT3, HLCS, ILK, KIF5A, SLC17A8, SVBP, UBXN2A, YWHAB, ZGPAT

Column: NIHMS1554664-supplement-Sup_DataSet_6.xlsx-GO_Astro_MS-Unnamed_281
Genes (17): ATG10, CACNB3, CCT8, CTBP1, DCHS1, FBXO45, GPD1, IRAK4, MRPL10, PDIA3, PMF1, RPS28, SLC9A4, STARD4, SYCN, TARBP2, ZBTB14

Column: NIHMS1554664-supplement-Sup_DataSet_6.xlsx-GO_Astro_MS-Unnamed_282
Genes (17): ALDH4A1, CBS, GLMN, KCNE1, LYN, MESP1, RB1, RILP, SCN11A, SCOC, SERINC5, SLC29A3, SYCE2, TDRD9, TH, TOP1, TPM4

Column: NIHMS1554664-supplement-Sup_DataSet_6.xlsx-GO_Astro_MS-Unnamed_283
Genes (17): CHMP4A, DDB1, FABP5, GREM1, GRM5, KCTD13, MCFD2, NTRK1, OXTR, PDXK, RBM26, RORB, SPC24, SRP68, SUPV3L1, THEM4, TRAPPC8

Column: NIHMS1554664-supplement-Sup_DataSet_6.xlsx-GO_Astro_MS-Unnamed_284
Genes (17): ARC, ATAD2, CLEC12B, CTNNB1, CYP3A4, FBXL2, FBXW8, FLAD1, IGSF5, MAFB, NTSR2, OR56A1, PGAM2, POLR2G, SMAD3, SSTR5, WARS1

Column: NIHMS1554664-supplement-Sup_DataSet_6.xlsx-GO_Astro_MS-Unnamed_285
Genes (17): CCNF, CYP3A7, E2F4, EIF4A2, IGF1R, IRF2, MUC1, MYZAP, NKX3-1, PAFAH1B2, PRELID1, RETREG1, RPH3AL, SCAMP5, SHC1, SYK, UBE2C

Column: NIHMS1554664-supplement-Sup_DataSet_6.xlsx-GO_Astro_MS-Unnamed_286
Genes (16): ADRB2, ATG4B, ATP2B2, BDH1, CYP11B1, CYP4F2, DNAAF19, FBP1, INPP5B, IRF9, NTRK3, OR5T1, PSMD2, TAL1, UCHL1, XIRP1

Column: NIHMS1554664-supplement-Sup_DataSet_6.xlsx-GO_Astro_MS-Unnamed_287
Genes (13): ADAM9, COPG1, DDIT3, DDX19B, FDXR, FLCN, IQGAP1, KCNK9, KLHL21, PGM2L1, SAPCD2, SNX2, SPINT2

Column: NIHMS1554664-supplement-Sup_DataSet_6.xlsx-GO_Astro_MS-Unnamed_288
Genes (16): ACOX1, ANAPC2, ATP6V1C1, CTNNB1, CYP4F12, EBF2, HACD1, IRS1, MARVELD3, MYO1E, NAGS, RAB12, SCN9A, SLC2A4, SNTB2, VANGL2

Column: NIHMS1554664-supplement-Sup_DataSet_6.xlsx-GO_Astro_MS-Unnamed_289
Genes (16): CDC26, CEBPD, CHRNA5, CYGB, DNAH3, LARP1, LIPC, NF2, OR56A4, PARS2, PDPK1, RBPJ, SLC48A1, TGFA, TM4SF20, UBE2V2

Column: NIHMS1554664-supplement-Sup_DataSet_6.xlsx-GO_Astro_MS-Unnamed_290
Genes (16): AK4, CEBPA, CYP4A11, CYP4A22, DYNC1I1, GBX2, GPT2, GRIN2A, LEPROT, MAP2K1, NCOR1, NLGN1, PCSK9, RRAGA, SGO2, TRIM72

Column: NIHMS1554664-supplement-Sup_DataSet_6.xlsx-GO_Astro_MS-Unnamed_291
Genes (16): ACP6, ADRB2, AP1G2, ATP5MC1, AVPR1A, CLASP2, COPB2, HOXB7, MAN1B1, MYOCD, NLGN2, P2RX2, PTK2, SEMA4C, SUCLG1, VPS37A

Column: NIHMS1554664-supplement-Sup_DataSet_6.xlsx-GO_Astro_MS-Unnamed_292
Genes (15): ACTC1, ALB, ARRB2, ASPG, CHRNB1, DRAM2, FBXO39, LIMS1, OTOG, PDE4B, PTK2, ROR2, SPICE1, TFB2M, VPS16

Column: NIHMS1554664-supplement-Sup_DataSet_6.xlsx-GO_Astro_MS-Unnamed_293
Genes (15): ALCAM, ARL13B, ATP6V0D1, CNGB3, LONRF2, MRPL55, MTERF3, PPBP, RIMKLB, RPTOR, SEPTIN5, SLC4A5, TKT, UBA52, UBE2U

Column: NIHMS1554664-supplement-Sup_DataSet_6.xlsx-GO_Astro_MS-Unnamed_294
Genes (15): ABCG1, ACSM1, ARIH2, CPTP, EEF1A1, EXO5, GNL3, MAIP1, PFKFB3, PLET1, SMAD4, TMED9, UBB, YWHAG, ZEB2

Column: NIHMS1554664-supplement-Sup_DataSet_6.xlsx-GO_Astro_MS-Unnamed_295
Genes (15): BDH2, CFAP126, INTU, LDHC, PDCD6IP, PDHA2, PLEKHM1, PRDM15, RAB11B, RECQL4, RNF139, ROBO1, SLC26A5, TBL1XR1, WIPI2

Column: NIHMS1554664-supplement-Sup_DataSet_6.xlsx-GO_Astro_MS-Unnamed_296
Genes (15): CDH2, CLDN4, GBA1, GPX4, INSR, IRX2, KIF5B, MAP9, MRPS18C, PGA3, PGRMC2, PINK1, PSMC2, SIRT3, SV2B

Column: NIHMS1554664-supplement-Sup_DataSet_6.xlsx-GO_Astro_MS-Unnamed_297
Genes (15): ABCF3, AKT1, ETNPPL, FAT4, GPD1, KCNMB3, MTSS1, NAXE, PRKCE, PTTG1, RPS7, SNF8, SYN3, TLR9, ZFAND2A

Column: NIHMS1554664-supplement-Sup_DataSet_6.xlsx-GO_Astro_MS-Unnamed_298
Genes (15): ATP13A2, CDCA7L, EIF4A1, GPT, GRIK1, HPGD, KLHL11, LAMP1, LMTK3, MYO6, S1PR1, SOCS5, SUCLG1, TICAM2, TLN2

Column: NIHMS1554664-supplement-Sup_DataSet_6.xlsx-GO_Astro_MS-Unnamed_299
Genes (15): AURKB, CBLC, CLPB, GM2A, HK2, KCNK3, KLF11, PLA2G4B, PPM1K, SAMTOR, SHH, SOSTDC1, SRR, TRIM8, ZNRF1

Column: NIHMS1554664-supplement-Sup_DataSet_6.xlsx-GO_Astro_MS-Unnamed_300
Genes (15): AP2A1, ATP6V0D1, CHMP4C, GGT6, KCND3, KRT27, MTHFD2L, NLRP12, PGAM2, PRG2, PTEN, RAD23A, RBBP4, SNTB1, UBAP1L

Column: NIHMS1554664-supplement-Sup_DataSet_6.xlsx-GO_Astro_MS-Unnamed_301
Genes (15): ABCD2, ACP4, BCL2L1, CHMP4A, CYP7A1, DNAI3, GNB2, GPSM1, MLLT3, NMNAT3, NOS3, OR13F1, RAD21, SHARPIN, SLC22A4

Column: NIHMS1554664-supplement-Sup_DataSet_6.xlsx-GO_Astro_MS-Unnamed_302
Genes (15): ALDH1A1, CHP1, DDIT4, ETNPPL, HFM1, INS, PTEN, SLC22A5, SLC25A33, SOCS4, SYNPO2, TIPRL, TRIB1, VPS11, WASHC5

Column: NIHMS1554664-supplement-Sup_DataSet_6.xlsx-GO_Astro_MS-Unnamed_303
Genes (15): ABCE1, ACOX2, BCL2, C5AR1, CCL11, CHMP1B, CORO1B, ENSA, ERCC3, KDM1B, SKA3, SLC18A3, SNX33, UBQLN4, ZNRF2

Column: NIHMS1554664-supplement-Sup_DataSet_6.xlsx-GO_Astro_MS-Unnamed_304
Genes (15): ARF6, BLOC1S5, CFL1, CRYL1, DHX57, DPP4, GRPEL2, ID4, PARP1, PGA5, PLK3, PTEN, STAT3, VPS28, YOD1

Column: NIHMS1554664-supplement-Sup_DataSet_6.xlsx-GO_Astro_MS-Unnamed_305
Genes (15): ABRAXAS2, CALM2, CLN3, FBXW8, GH1, GLRX, GSTM4, HELQ, KCTD2, LHFPL5, NGB, PPP1CA, PRIMPOL, RPL38, SQSTM1

Column: NIHMS1554664-supplement-Sup_DataSet_6.xlsx-GO_Astro_MS-Unnamed_306
Genes (14): ASTL, ATP1A1, BNIP3, CFL1, CTDSP1, CYP2C19, DAG1, GFM2, KCNK7, NPLOC4, OCLN, PLA2G4F, TPCN2, ZFYVE19

Column: NIHMS1554664-supplement-Sup_DataSet_6.xlsx-GO_Astro_MS-Unnamed_307
Genes (14): ANAPC16, CHST14, CTDSPL, ISCA2, JUP, LRRK2, MTA1, PEAK1, PRKAA2, PSMD6, RARG, RNF152, SLC22A12, TERT

Column: NIHMS1554664-supplement-Sup_DataSet_6.xlsx-GO_Astro_MS-Unnamed_308
Genes (14): BLOC1S3, CSPG4, FASN, FBXL7, GPT2, KCNH6, KIF15, LRTM1, PDSS2, SMCR8, STK39, TRIM17, VANGL1, WEE1

Column: NIHMS1554664-supplement-Sup_DataSet_6.xlsx-GO_Astro_MS-Unnamed_309
Genes (14): ALKBH3, BTBD8, BTBD9, CHRNA9, DLL1, FASTK, HEG1, JUP, PLK1, RFC4, RUBCN, SPATA18, UGP2, ULK1

Column: NIHMS1554664-supplement-Sup_DataSet_6.xlsx-GO_Astro_MS-Unnamed_310
Genes (14): ABCE1, ALDH7A1, ATP2A2, BMPR2, CD55, CSRP2, HOXB2, MAGEF1, MAPRE2, NANP, S100A9, SGPL1, SLIT2, UBE2G2

Column: NIHMS1554664-supplement-Sup_DataSet_6.xlsx-GO_Astro_MS-Unnamed_311
Genes (14): AHSG, ARIH2, BTBD6, C12orf76, CYB5A, ELOVL6, FZD5, MME, NKX3-1, PDP1, RHOBTB3, TCAP, TMEM235, YES1

Column: NIHMS1554664-supplement-Sup_DataSet_6.xlsx-GO_Astro_MS-Unnamed_312
Genes (14): BRSK2, DAPL1, DGKQ, FAF1, GBA1, GNAT3, GOLGA2, IDH3A, KIF6, NUDT2, PFKFB3, RHOG, SLC26A9, TRAPPC4

Column: NIHMS1554664-supplement-Sup_DataSet_6.xlsx-GO_Astro_MS-Unnamed_313
Genes (14): ABCA1, AP2A1, C1QTNF5, CDT1, FXN, FZD4, IFI16, LDHD, NPAS4, PLA2G1B, PNPLA2, PRKN, RPLP2, SNCA

Column: NIHMS1554664-supplement-Sup_DataSet_6.xlsx-GO_Astro_MS-Unnamed_314
Genes (14): CD151, CNIH2, IGF2R, KIF27, LOXHD1, PGK2, RPUSD4, SFRP2, TMEM114, TRAF6, TUBA1A, WDFY3, ZC3H12D, ZNRF1

Column: NIHMS1554664-supplement-Sup_DataSet_6.xlsx-GO_Astro_MS-Unnamed_315
Genes (14): AJM1, ATP5F1C, DUS2, FLII, HAS2, MTMR14, NPPA, SLC6A17, SMAD2, TNIP1, TUBA1C, UBE2H, VCP, ZFAND2A

Column: NIHMS1554664-supplement-Sup_DataSet_6.xlsx-GO_Astro_MS-Unnamed_316
Genes (14): BOD1, CATSPER1, CDK2AP2, FYCO1, KDF1, KYAT1, MFRP, PLEC, RAB40C, RAD23A, USP7, VDAC2, VKORC1, WRN

Column: NIHMS1554664-supplement-Sup_DataSet_6.xlsx-GO_Astro_MS-Unnamed_317
Genes (14): ATP5F1C, CALR, CHRNA7, FOXL1, IGFBP3, INSR, LPO, MIS12, NHLRC1, PRDX3, SOCS4, SPRED2, TLR9, ZC3H12A

Column: NIHMS1554664-supplement-Sup_DataSet_6.xlsx-GO_Astro_MS-Unnamed_318
Genes (14): AQP1, CALM1, DDX21, E4F1, EPHA1, FOXC2, FZD2, GPD1, KCNE3, MFSD8, OAZ2, PGAM1, PMPCA, SUMO2

Column: NIHMS1554664-supplement-Sup_DataSet_6.xlsx-GO_Astro_MS-Unnamed_319
Genes (14): CRIPTO, CYP2S1, DSEL, GCNT4, ISCA2, LRRK2, MFHAS1, MPLKIP, NPM1, PSMC3, RASSF9, RNF41, UCP2, WDR41

Column: NIHMS1554664-supplement-Sup_DataSet_6.xlsx-GO_Astro_MS-Unnamed_320
Genes (14): ADGRB1, ATP9B, BAIAP2, CASP3, CDKN2B, DEAF1, GPT, GPT2, PAH, RNF222, SCAMP5, SEPTIN2, SLC5A8, TMEM259

Column: NIHMS1554664-supplement-Sup_DataSet_6.xlsx-GO_Astro_MS-Unnamed_321
Genes (14): BNIP3, CD151, CDKN2A, CHMP4C, FES, FHIT, GATM, MCM7, MGAM, NDUFB8, REEP4, RGMA, SREBF2, SRR

Column: NIHMS1554664-supplement-Sup_DataSet_6.xlsx-GO_Astro_MS-Unnamed_322
Genes (14): BPGM, C9orf72, CAV3, CYB5D2, FHL3, FXYD1, GRB2, KIF7, NUDT13, RIMS2, SIAH1, SYT3, TMEM74, USP39

Column: NIHMS1554664-supplement-Sup_DataSet_6.xlsx-GO_Astro_MS-Unnamed_323
Genes (13): ACTG1, AGXT, ANAPC7, BOK, CD320, CDK5, CLPX, FOXE1, IDH3A, PARD3, PTTG1IP, RGS14, SIPA1

Column: NIHMS1554664-supplement-Sup_DataSet_6.xlsx-GO_Astro_MS-Unnamed_324
Genes (13): CARNS1, GKN1, GRIN1, KATNAL2, LRRC4C, PCBP2, SOAT2, TBK1, TK2, TP53INP1, UBOX5, VDAC1, ZFPM1

Column: NIHMS1554664-supplement-Sup_DataSet_6.xlsx-GO_Astro_MS-Unnamed_325
Genes (13): ACSM1, ALX1, AP1G2, ATP5MG, BUB1, CYP7B1, FLRT2, NDUFV1, PRKD1, PSMD12, PTPRJ, SCN4B, VCP

Column: NIHMS1554664-supplement-Sup_DataSet_6.xlsx-GO_Astro_MS-Unnamed_326
Genes (12): ACSM6, CENPX, CLPX, DEPP1, DRD2, FAF1, FBXL22, FZD2, KCNA2, KIFC2, LMLN, VAMP2

Column: NIHMS1554664-supplement-Sup_DataSet_6.xlsx-GO_Astro_MS-Unnamed_327
Genes (13): C1QTNF5, CD320, CNTROB, CSPG4, CXCR2, CYP7A1, HSF1, JUN, LATS2, MRPL16, P4HB, TOPORS, TSC1

Column: NIHMS1554664-supplement-Sup_DataSet_6.xlsx-GO_Astro_MS-Unnamed_328
Genes (13): ACOX2, ACSF2, ATP5PD, ATP6V0C, CD2AP, CDK1, DBNDD2, GBA1, LPL, PDCD4, PRKN, SCRIB, ZFYVE1

Column: NIHMS1554664-supplement-Sup_DataSet_6.xlsx-GO_Astro_MS-Unnamed_329
Genes (13): ABCA3, ACSF3, CDCA4, DLG2, GSTM4, KCNJ10, PDCD6, PIP5K1C, PLEKHF1, SVIP, SYNE4, TRUB2, ZFP36L1

Column: NIHMS1554664-supplement-Sup_DataSet_6.xlsx-GO_Astro_MS-Unnamed_330
Genes (13): ACAA2, DDRGK1, GPR35, INS, KIF5C, PDGFD, PPP1CC, PPP1R1C, SETD2, SHMT1, UQCRFS1, VPS39, YTHDF3

Column: NIHMS1554664-supplement-Sup_DataSet_6.xlsx-GO_Astro_MS-Unnamed_331
Genes (12): CHP1, CHTF8, ECI1, FOXO1, IRS2, NFU1, NRXN1, PIP4K2C, PRKCE, RGMA, RIMKLA, STYX

Column: NIHMS1554664-supplement-Sup_DataSet_6.xlsx-GO_Astro_MS-Unnamed_332
Genes (12): BCL2L1, CAV3, DDX19A, DHFR2, FASN, GOLGA2, KCNE1, MBIP, NDUFA13, SDHAF2, SPRY4, WWP2

Column: NIHMS1554664-supplement-Sup_DataSet_6.xlsx-GO_Astro_MS-Unnamed_333
Genes (13): ALOXE3, ATP5ME, DOC2B, DUS1L, HOXB4, PDHB, PEAK3, RAB8A, SLC26A11, SMURF1, SYCE1, TMEM132D, TPCN1

Column: NIHMS1554664-supplement-Sup_DataSet_6.xlsx-GO_Astro_MS-Unnamed_334
Genes (12): ALOX12B, AP2A2, CHD3, DAPK3, FOCAD, GFM1, GPD1L, GPR88, KYAT1, PPARA, PPP1CA, UBE2J1

Column: NIHMS1554664-supplement-Sup_DataSet_6.xlsx-GO_Astro_MS-Unnamed_335
Genes (12): ALOX15B, BTD, CACNB4, CFL1, DZIP3, ENTPD5, ETFDH, FARP1, KIF5B, NKX2-5, PARVB, UBXN6

Column: NIHMS1554664-supplement-Sup_DataSet_6.xlsx-GO_Astro_MS-Unnamed_336
Genes (12): ATP6V0E2, CDK1, CKS1B, GPHN, HHEX, KCNK4, NANOS3, PPIA, RACK1, RIPK4, SEPHS2, WDR81

Column: NIHMS1554664-supplement-Sup_DataSet_6.xlsx-GO_Astro_MS-Unnamed_337
Genes (12): CAV3, CYP4F11, CYP8B1, DNAI2, EVL, HNRNPU, MLST8, NANOS2, NUDT9, TNKS, TRIM13, ZNRF3

Column: NIHMS1554664-supplement-Sup_DataSet_6.xlsx-GO_Astro_MS-Unnamed_338
Genes (12): ADIPOQ, AFAP1, BPTF, CSNK1E, CYP4F22, GRID1, PTPRR, SUMO2, TBX1, TRMT61B, VPS37C, ZNRD2

Column: NIHMS1554664-supplement-Sup_DataSet_6.xlsx-GO_Astro_MS-Unnamed_339
Genes (12): ALDH1A3, ATF7IP, ATG16L2, CYCS, DHTKD1, GJC1, LPCAT1, MME, MRPL36, NANOS1, UBXN2B, VEGFB

Column: NIHMS1554664-supplement-Sup_DataSet_6.xlsx-GO_Astro_MS-Unnamed_340
Genes (12): ABCG4, ANXA6, CNKSR3, CSF1, ETFDH, LRRK2, PAFAH1B2, PRKAG1, PYCR1, SNX33, SPTLC3, UBA52

Column: NIHMS1554664-supplement-Sup_DataSet_6.xlsx-GO_Astro_MS-Unnamed_341
Genes (12): AGXT, ATG4B, BCL2L1, CARNS1, IGF2R, PID1, PLK3, RNF103, SHMT2, SLC8A1, SOCS3, SUPT5H

Column: NIHMS1554664-supplement-Sup_DataSet_6.xlsx-GO_Astro_MS-Unnamed_342
Genes (12): ABAT, ADI1, CEBPA, CYP7B1, IMPACT, LIG4, MRM3, MTCL1, PCBP2, PTPN1, SLFN11, WT1

Column: NIHMS1554664-supplement-Sup_DataSet_6.xlsx-GO_Astro_MS-Unnamed_343
Genes (11): BRSK2, CTNNA3, DHCR7, HSPA6, LDHAL6B, PYCR1, ROBO2, SVIL, THY1, TMEM208, TOMM7

Column: NIHMS1554664-supplement-Sup_DataSet_6.xlsx-GO_Astro_MS-Unnamed_344
Genes (11): ABAT, ABCD2, BTC, DAPK1, DPP4, GRIN2A, PARP15, QARS1, RAB24, SAPCD2, UBASH3B

Column: NIHMS1554664-supplement-Sup_DataSet_6.xlsx-GO_Astro_MS-Unnamed_345
Genes (11): ACSM5, ADRB2, ANGPT1, CHD2, HTT, PARVA, PC, RXRA, SCN5A, TEFM, UBE2C

Column: NIHMS1554664-supplement-Sup_DataSet_6.xlsx-GO_Astro_MS-Unnamed_346
Genes (11): ACSM2A, ATG7, CKAP5, CTBP2, KCNH8, LRRK1, MRPL13, NF2, NRAP, PTK2, RNF213

Column: NIHMS1554664-supplement-Sup_DataSet_6.xlsx-GO_Astro_MS-Unnamed_347
Genes (11): ALDH1A3, CENPS, GABARAP, KCNQ3, MPZL1, PCCA, POFUT2, SUCLG2, SVIP, SWSAP1, UCHL1

Column: NIHMS1554664-supplement-Sup_DataSet_6.xlsx-GO_Astro_MS-Unnamed_348
Genes (11): AGXT, ASPNAT, CCNE2, DDRGK1, DDX23, FEZ2, GCNT1, KCNK12, PHYKPL, RABGEF1, RPL10A

Column: NIHMS1554664-supplement-Sup_DataSet_6.xlsx-GO_Astro_MS-Unnamed_349
Genes (11): ATP2A2, CHCHD1, COL4A1, FLCN, INSIG1, KCND2, MFN1, PPP2R2D, RFESD, TGM2, UVRAG

Column: NIHMS1554664-supplement-Sup_DataSet_6.xlsx-GO_Astro_MS-Unnamed_350
Genes (11): ATP6V0E2, CREG2, DNAH12, KCNH7, KDF1, LAYN, MRPL52, PPARA, SAMSN1, WNT7B, YTHDF2

Column: NIHMS1554664-supplement-Sup_DataSet_6.xlsx-GO_Astro_MS-Unnamed_351
Genes (10): ARL2, DEPTOR, DRD1, ENTPD5, HSD11B2, MESP2, PDP2, RUVBL1, SMURF1, TRIM8

Column: NIHMS1554664-supplement-Sup_DataSet_6.xlsx-GO_Astro_MS-Unnamed_352
Genes (11): ACSM6, CNOT7, ENO4, FAT4, GNAQ, MYO1D, NPY2R, PPP1CB, RGS19, SFN, TYMS

Column: NIHMS1554664-supplement-Sup_DataSet_6.xlsx-GO_Astro_MS-Unnamed_353
Genes (11): BCL2, CHMP6, DDX10, DPYD, GIGYF2, MRPL57, PLXNB2, PPEF2, RPS29, SCN10A, THAP4

Column: NIHMS1554664-supplement-Sup_DataSet_6.xlsx-GO_Astro_MS-Unnamed_354
Genes (11): ANAPC2, DNHD1, ITGA1, PC, PRKN, RAB33B, RACK1, SH3RF2, SHMT1, SRC, UROS

Column: NIHMS1554664-supplement-Sup_DataSet_6.xlsx-GO_Astro_MS-Unnamed_355
Genes (11): ABCA13, ADARB1, CD109, CDC26, HACD4, MTHFR, SYNPO2, TRDN, TRIM13, TRMT10C, TSPAN4

Column: NIHMS1554664-supplement-Sup_DataSet_6.xlsx-GO_Astro_MS-Unnamed_356
Genes (11): AKR1C3, ALKBH6, ANKLE2, DUSP2, KCNK18, MRPL11, PDGFA, POLE, RAB12, RAD51B, SNX32

Column: NIHMS1554664-supplement-Sup_DataSet_6.xlsx-GO_Astro_MS-Unnamed_357
Genes (11): ACAD9, AP2A1, CETN1, CPLANE1, HAP1, NCK1, NLRP10, PDE12, PI4KA, TPCN1, TRIM71

Column: NIHMS1554664-supplement-Sup_DataSet_6.xlsx-GO_Astro_MS-Unnamed_358
Genes (11): CA5A, CSNK1E, FIGN, MAPT, MYH6, NDUFV2, OGDHL, PLK3, SCARF2, SNX18, XDH

Column: NIHMS1554664-supplement-Sup_DataSet_6.xlsx-GO_Astro_MS-Unnamed_359
Genes (11): CCK, DDX28, GLDC, HES5, ITGB3, MRPS22, MYO5A, PLIN5, PPP1R15B, RCC2, UBXN2A

Column: NIHMS1554664-supplement-Sup_DataSet_6.xlsx-GO_Astro_MS-Unnamed_360
Genes (10): APOC2, CDA, ELOVL2, KCNJ11, LEP, OR2A4, P4HTM, PCCA, RUVBL2, TXNRD1

Column: NIHMS1554664-supplement-Sup_DataSet_6.xlsx-GO_Astro_MS-Unnamed_361
Genes (10): AKR1C4, CYC1, DDX41, IRGM, NLRP6, P2RX2, PHYKPL, PINK1, RYR2, SETD2

Column: NIHMS1554664-supplement-Sup_DataSet_6.xlsx-GO_Astro_MS-Unnamed_362
Genes (10): CEP290, CLCN1, CYP11B2, DMTN, DNAH2, FIGN, LIPT2, MALRD1, RAB1B, TNFSF12

Column: NIHMS1554664-supplement-Sup_DataSet_6.xlsx-GO_Astro_MS-Unnamed_363
Genes (10): ATG13, CEBPA, CLN3, DDX51, DLL1, MRPL48, SKA2, TECRL, TH, ZFYVE28

Column: NIHMS1554664-supplement-Sup_DataSet_6.xlsx-GO_Astro_MS-Unnamed_364
Genes (10): ACSF3, ATP6V0A2, CALM3, CHMP6, CYP8B1, ECSCR, FZD9, HACD2, RXFP3, SMURF1

Column: NIHMS1554664-supplement-Sup_DataSet_6.xlsx-GO_Astro_MS-Unnamed_365
Genes (10): BNIP3, CATSPER4, CSNK2A3, D2HGDH, HOXB4, LTC4S, RAD51D, RRP1B, TGM2, TYMS

Column: NIHMS1554664-supplement-Sup_DataSet_6.xlsx-GO_Astro_MS-Unnamed_366
Genes (10): ACSM4, CEP63, CNR2, DHTKD1, DNAH14, IFT54, INS, LRRC3, PUS1, VPS37D

Column: NIHMS1554664-supplement-Sup_DataSet_6.xlsx-GO_Astro_MS-Unnamed_367
Genes (10): ACBD4, ADAR, ATP6V0C, BMPR2, EGLN2, FADS3, FBXL7, GLDC, LRRK2, RNF152

Column: NIHMS1554664-supplement-Sup_DataSet_6.xlsx-GO_Astro_MS-Unnamed_368
Genes (9): ATP4B, BOK, DHFR, ERBB4, IDH2, KRT25, MRGPRX2, PPP1R35, RELN

Column: NIHMS1554664-supplement-Sup_DataSet_6.xlsx-GO_Astro_MS-Unnamed_369
Genes (9): APOC2, CACNA1H, CDK5R1, KIF18B, KRT6A, LRP5, MACC1, NSUN3, SHMT2

Column: NIHMS1554664-supplement-Sup_DataSet_6.xlsx-GO_Astro_MS-Unnamed_370
Genes (9): CHEK2, CRYGS, DHFR2, GLRX5, HSH2D, MIF, PLPP3, SMCR8, TOR3A

Column: NIHMS1554664-supplement-Sup_DataSet_6.xlsx-GO_Astro_MS-Unnamed_371
Genes (9): ABAT, CAMK2N1, HOGA1, KATNA1, KMT5A, NOTO, SLC38A9, TRPV1, TUFM

Column: NIHMS1554664-supplement-Sup_DataSet_6.xlsx-GO_Astro_MS-Unnamed_372
Genes (9): AIFM3, AMACR, ATF3, CHRNG, ETV5, GADD45GIP1, KIF24, KNTC1, ULK1

Column: NIHMS1554664-supplement-Sup_DataSet_6.xlsx-GO_Astro_MS-Unnamed_373
Genes (9): ALDH1A3, CNST, DYNC2H1, EIF6, FAHD1, FMN1, GBA1, SEPTIN9, SRC

Column: NIHMS1554664-supplement-Sup_DataSet_6.xlsx-GO_Astro_MS-Unnamed_374
Genes (9): ATP13A5, BCO2, CDCA2, D2HGDH, DECR2, LRRTM1, SHANK3, TXNRD2, WDR6

Column: NIHMS1554664-supplement-Sup_DataSet_6.xlsx-GO_Astro_MS-Unnamed_375
Genes (8): DNAH17, DUSP19, ERN1, EVI2B, ITGB3, KCNMB2, MRPL14, RNLS

Column: NIHMS1554664-supplement-Sup_DataSet_6.xlsx-GO_Astro_MS-Unnamed_376
Genes (9): CACNA1E, DHTKD1, HOXB7, INS, KIF19, PLK5, RAB39A, RNF149, SIVA1

Column: NIHMS1554664-supplement-Sup_DataSet_6.xlsx-GO_Astro_MS-Unnamed_377
Genes (7): ATP2A1, FTMT, KIF18B, PACS2, PAQR3, TCN2, WWP2

Column: NIHMS1554664-supplement-Sup_DataSet_6.xlsx-GO_Astro_MS-Unnamed_378
Genes (8): CNGA1, CYP2R1, IBA57, LONP1, SAPCD2, ST20-MTHFS, TMEM150B, ZC3H12A

Column: NIHMS1554664-supplement-Sup_DataSet_6.xlsx-GO_Astro_MS-Unnamed_379
Genes (7): CAMK2N2, CYP4F2, MRPS11, PLN, PPP1CC, XRCC6, YOD1

Column: NIHMS1554664-supplement-Sup_DataSet_6.xlsx-GO_Astro_MS-Unnamed_380
Genes (7): IDH2, MAPK15, MYO18A, PRKCD, RYR2, SEPTIN10, WWOX

Column: NIHMS1554664-supplement-Sup_DataSet_6.xlsx-GO_Astro_MS-Unnamed_381
Genes (7): ATG9B, CYP4Z1, FGF3, MRPL41, UNC13B, UVSSA, XRCC2

Column: NIHMS1554664-supplement-Sup_DataSet_6.xlsx-GO_Astro_MS-Unnamed_382
Genes (7): CYP4F12, DYNC1H1, GRIN3A, HEPACAM2, MRPS16, RNF41, SPRY1

Column: NIHMS1554664-supplement-Sup_DataSet_6.xlsx-GO_Astro_MS-Unnamed_383
Genes (7): ABCB8, DUSP7, GPR15LG, MTARC1, NOS1AP, PRKAG1, SHMT2

Column: NIHMS1554664-supplement-Sup_DataSet_6.xlsx-GO_Astro_MS-Unnamed_384
Genes (7): CYP4X1, EXOC7, F2RL1, GLRX5, PIK3R4, RACK1, RAD54B

Column: NIHMS1554664-supplement-Sup_DataSet_6.xlsx-GO_Astro_MS-Unnamed_385
Genes (7): BLM, CYP4F3, DDX28, MLLT11, PRPF40A, SPINK1, TBK1

Column: NIHMS1554664-supplement-Sup_DataSet_6.xlsx-GO_Astro_MS-Unnamed_386
Genes (7): CASP3, CYP27C1, DYNC1H1, MYH6, NPS, PRKD1, PYCR1

Column: NIHMS1554664-supplement-Sup_DataSet_6.xlsx-GO_Astro_MS-Unnamed_387
Genes (7): ABAT, BLM, CYP4A11, DNAH10, LMTK2, NRBP2, RTL10

Column: NIHMS1554664-supplement-Sup_DataSet_6.xlsx-GO_Astro_MS-Unnamed_388
Genes (7): ATP6V0A2, CYP26C1, GPER1, MYO1C, SLC26A6, SMDT1, SVIL

Column: NIHMS1554664-supplement-Sup_DataSet_6.xlsx-GO_Astro_MS-Unnamed_389
Genes (7): ACSM5, DPYD, FBP1, KCTD7, KIF13B, PDGFA, PRKN

Column: NIHMS1554664-supplement-Sup_DataSet_6.xlsx-GO_Astro_MS-Unnamed_390
Genes (7): DDX42, HGS, IDO2, MRPL54, SHANK3, UVRAG, WNK2

Column: NIHMS1554664-supplement-Sup_DataSet_6.xlsx-GO_Astro_MS-Unnamed_391
Genes (7): ABCA4, ACSM2A, ATP6V0C, DACT1, FXYD1, KLHL9, UROS

Column: NIHMS1554664-supplement-Sup_DataSet_6.xlsx-GO_Astro_MS-Unnamed_392
Genes (6): ACADSB, DLL1, PRDX3, S1PR2, TOP1MT, TPCN1

Column: NIHMS1554664-supplement-Sup_DataSet_6.xlsx-GO_Astro_MS-Unnamed_393
Genes (7): DDX47, GRIN2B, HBG2, MAPT, NDRG2, SYCP1, TXNRD2

Column: NIHMS1554664-supplement-Sup_DataSet_6.xlsx-GO_Astro_MS-Unnamed_394
Genes (6): ERCC6, MRPL30, NHLRC1, PPP1R36, VKORC1L1, ZNF830

Column: NIHMS1554664-supplement-Sup_DataSet_6.xlsx-GO_Astro_MS-Unnamed_395
Genes (6): KIF4B, LAMTOR4, MRPL40, SRC, TOP1, ZFYVE1

Column: NIHMS1554664-supplement-Sup_DataSet_6.xlsx-GO_Astro_MS-Unnamed_396
Genes (6): ASPNAT, ATP5MF, CYP2B6, NBR1, SPOUT1, SPRED1

Column: NIHMS1554664-supplement-Sup_DataSet_6.xlsx-GO_Astro_MS-Unnamed_397
Genes (5): CLN3, DCLRE1A, OGDHL, PDE2A, PPP1R14D

Column: NIHMS1554664-supplement-Sup_DataSet_6.xlsx-GO_Astro_MS-Unnamed_398
Genes (6): ATP5MGL, CENPW, CYP2F1, LRRK2, LRTM2, LYRM7

Column: NIHMS1554664-supplement-Sup_DataSet_6.xlsx-GO_Astro_MS-Unnamed_399
Genes (6): ATP6V1E2, COX11, DCTN1, HMGB1, HYKK, TXNRD3

Column: NIHMS1554664-supplement-Sup_DataSet_6.xlsx-GO_Astro_MS-Unnamed_400
Genes (6): CYP2A13, LRRK2, MAP10, RTEL1, SMPD1, SUPT5H

Column: NIHMS1554664-supplement-Sup_DataSet_6.xlsx-GO_Astro_MS-Unnamed_401
Genes (5): CYP2A7, ILK, NUP62, PIK3R4, TDRD7

Column: NIHMS1554664-supplement-Sup_DataSet_6.xlsx-GO_Astro_MS-Unnamed_402
Genes (6): ACADSB, ADH4, DYNLL2, LBH, MAPK7, TECPR2

Column: NIHMS1554664-supplement-Sup_DataSet_6.xlsx-GO_Astro_MS-Unnamed_403
Genes (6): LONP1, MARF1, MB, MYH4, PPP1CB, TOMM7

Column: NIHMS1554664-supplement-Sup_DataSet_6.xlsx-GO_Astro_MS-Unnamed_404
Genes (5): DAPK1, HAUS3, TERF2IP, THEM5, TXNRD1

Column: NIHMS1554664-supplement-Sup_DataSet_6.xlsx-GO_Astro_MS-Unnamed_405
Genes (5): PLK1, SDHAF3, SRC, SYCE3, TAT

Column: NIHMS1554664-supplement-Sup_DataSet_6.xlsx-GO_Astro_MS-Unnamed_406
Genes (5): BOD1L2, ECI2, ELFN2, HTT, MRPL21
